Paper: PMC4895877
Source: Rummagene, which extracts columns of genes from supplementary tables. Genes are given as human symbols even where the study used another organism, and not in the table's order.

Column: 13567_2016_347_MOESM3_ESM.docx-0-Gene
Genes (21): CXCL8, HMOX1, IL22, IL6, IRF3, IRF7, ISG15, PTX3, SOCS1, SOCS3, TLR1, TLR10, TLR2, TLR3, TLR4, TLR5, TLR6, TLR7, TLR8, TLR9, TRAF3

Column: 13567_2016_Article_347.nxml--Gene
Caption: following the manufacturer’s protocol. The quantity and quality of RNA was measured using NanoDrop **1**  List of primers used in this studyACTBGAPDHIFNαIFNβIFNγTNFαIL1αIL1βIL6IL8IL12IL22PTX3CXCL10TLR1TLR2TLR3TLR4TLR5TLR6TLR7TLR8TLR9TLR10MyD88TRAF3STST1STST2IRF3IRF7NFkBISG15SOCS1SOCS3Caspase 3HMOX1WNVNSW2011
Genes (24): ACTB, CXCL10, CXCL8, GAPDH, HMOX1, IL22, IL6, IRF3, IRF7, ISG15, PTX3, SOCS1, SOCS3, TLR1, TLR10, TLR2, TLR3, TLR4, TLR5, TLR6, TLR7, TLR8, TLR9, TRAF3
